Gene lists read by software from the paper's tables and supplementary files (Rummagene). Names were converted to human gene symbols, whatever the organism studied; row order is not kept.

Genes (1508): PPA1, TPX2, BAIAP2, ARHGAP18, CAV2, CHSY1, B4GAT1, TNC, TNIK, RUNX3, CMPK2, MBNL1, ABTB2, STIMATE-MUSTN1, SLCO2B1, DUSP1, DOP1B, TULP4, CXCL8, KCNJ2, RRBP1, CYB5R5, FGD2, WDR81, DOK3, TMIGD3, AIM2, METTL21A, DYRK1A, THEM6, SLC29A1, FHOD1, SNX10, TLNRD1, AASS, BATF3, C1R, PDSS1, SNAI3, TRERF1, MED13, ZBTB10, TCAF2, ZNF331, IL23A, KIF23, SAMD9L, TNFRSF18, RUBCNL, DCP1A, MGME1, MMP12, CXCL1, NLRC5, TSC22D3, MAEA, TBC1D8, CCL8, RYBP, TNFSF9, ATP2B1, CYP7B1, APOL6, L2HGDH, LYRM4, TSC22D2, PTX3, NMI, SASH3, TIA1, CLCN4, MFSD2B, TJP2, CASP7, SLC48A1, TRADD, IDO2, NECTIN2, MBP, ERO1B, SECTM1, WDR12, IGFBP6, MAST3, MN1, SLC9A5, RHOU, ABCC1, TENT4A, LYSMD2, CCNA1, RDH13, PIK3IP1, TSKU, AREG, FCHO1, CEBPD, NR4A1, RC3H1, MFNG, ANKLE2, APOBEC3G, NABP1, FAM43A, BATF, SERPINF2, TBC1D2, SGPP2, OSR2, ABCC5, PRXL2B, SIK3, WDR62, GCLM, IL36RN, GK, TRIM5, VCAN, MERTK, TJP1, RNF19B, NCF1, XRN1, CLEC2D, IER5, EGLN1, TMEM50A, MTSS1, SSTR2, EYA2, SH3GL1, TNIP1, RGS16, TYMP, RPS6KA4, CCDC9, OGFR, HERC6, NHSL2, ACSL1, FAM76B, UBE4B, BMP6, ALK, MMP3, PHIP, DUSP4, DNAAF1, GGA2, NFE2L3, FAM117B, RNF149, PLSCR4, TGFBR1, MSC, CNTLN, PSMA3, UGCG, AMPD3, PANK2, AGRN, TBC1D24, LIMK1, PLEK2, TACC3, MOV10, RAB42, WTAP, BASP1, TNFSF13B, UBP1, TRIM36, EIF5, IFI44, CBX4, SLAMF1, DYNLT1, ATP10A, OAS3, MMAA, EBF1, SLC7A11, TMEM217, OPTN, CEP350, ADAR, SLC38A12, PIWIL4, BMP2, TNFAIP8, TMEM129, LILRB4, IL7, HHEX, EARS2, C1RL, CSRNP1, RICTOR, NEIL3, SMURF1, SLC1A2, SLC30A4, FOXF1, EEPD1, LIFR, GPAT3, SLC3A1, TNFSF8, HMBS, MARCKS, CR1L, SRSF12, NCK2, PIP4P2, PBX2, IGFBP4, ATXN7L1, SERPINB1, SNX5, IFI16, USP15, LTA, CFLAR, WDFY3, SCG3, SCARF1, SLC37A2, NFKBIA, WARS1, RNF166, MYLK3, MAP4K4, SERPINE1, DDX60L, IPO13, RAPGEF2, CAMKK1, KAT2B, CD48, RCSD1, TP53INP2, TNFRSF10A, DLL1, DDX60, IFITM3, CD69, CREBBP, CFAP54, CTHRC1, SMG1, INSIG1, BACH1, GZMB, MCM4, RGS20, CTNNB1, UNC5C, RNF24, RIMS2, MT2A, METRNL, SUFU, ABL2, NFKB1, CD83, GPR34, CCM2L, SLC46A2, NSRP1, ZBTB4, BUB1B, SAT1, CD44, MMP7, ADRB2, SLC35F6, CDKN1A, SLC23A2, RSAD2, ENC1, RGS1, IL18RAP, DNAJB6, SCN9A, PHLDA2, MYO1G, GRAMD2B, HOOK2, CASTOR1, CCNF, SLC36A1, LILRB1, GZF1, ZC3H12C, VAMP5, OPN3, BTC, LYSET, ETV6, VRK2, CYRIA, HSPA1A, ZNRF2, EHBP1, EDARADD, C9, LHFPL6, KHDRBS1, SP110, CSTA, SNAI1, GADD45B, TRA2A, CLIC2, HIVEP1, KLF9, SMOX, SLC41A2, WDR91, PIM1, PTGS2, NSUN3, MAP3K8, RGS12, CCDC186, TPST2, SPTLC3, PDK2, SPATA12, AP1S3, KDM6B, CA13, PPAN-P2RY11, CERK, IL12B, GNB1L, ST3GAL6, PKN2, APPL2, FLVCR2, PPM1K, NDST2, MSANTD3, EHD1, INPP4A, NFAT5, TASOR2, OPRL1, ID3, MINK1, ETS2, PGAP1, RAB8B, RIPK1, CNIH3, AMDHD2, CASP4, FAM151A, KREMEN1, CUL1, SAMD4A, RUFY3, BCL2L14, RAB21, ETS1, HSPA6, SERPINA1, RIGI, PICALM, IFITM2, GPRC5A, PALD1, KLHDC8B, RAB30, IL7R, APBB1IP, RAB3IL1, EBI3, DUSP2, FGD3, TSPAN15, DUSP14, SH3TC1, ZNF654, P2RY11, OLFML2B, NDP, ELOVL7, FKBP5, XIAP, SHPK, PLD6, SERPINB4, PRF1, TRIB1, BTG1, IFIH1, SLCO3A1, SOX5, JUNB, GINS1, DOK2, SLC38A7, BCL6, PSTPIP1, RPS6KA3, RGL2, UBE2S, STEAP1, PTGER3, TNFAIP6, PRR5, NEXN, ADORA2B, UBAC1, CDC20, SAV1, CEBPB, XYLB, CASP5, TCF7L1, TMEM117, S100A8, TFCP2L1, CXCL9, HELB, HTR2A, BPGM, NHLRC1, HSH2D, KBTBD7, SESN3, PLEKHN1, DCUN1D3, SPAG9, APOL3, FNDC3B, KMO, ASAH2B, STAT4, DENND1B, EXT1, PHYHIP, MREG, LAMB3, TNFRSF6B, DHRS3, RGL1, IL2RA, ARMCX1, TOR1B, N4BP2L1, SLC46A3, TBC1D14, BCL9L, PSME2, ERCC2, PANK1, PIK3R6, STX17, PWWP3A, IL1B, OSGEPL1, SLC27A3, HYAL2, PTPN22, PLAGL1, CHI3L2, TNFAIP2, CCDC200, XAF1, MUCL1, TNFAIP3, PPP1R3D, GPR183, GNPDA1, CIPC, SH2D3C, BLZF1, SUB1, TRIM33, SLC26A4, ZNF362, CD274, CASZ1, RSRC2, UBE2L6, IFI44L, CEMIP, MYO5C, TLR5, ATR, ASCL2, RFTN1, GCNT4, SRC, SLC2A3, CLIP4, GBP3, MTF1, ODF2L, MARCHF3, RELA, FNIP2, IL1A, AKAP1, PCNX1, ANGPTL4, HENMT1, ENDOD1, EPSTI1, RNF217, GNLY, BCL11A, BRIP1, SLC27A1, UBL4A, SP140, MAP3K7CL, TAP1, MICALL1, MDK, WASL, SLC25A37, BAZ1A, SMYD4, TGFBR2, MDGA1, NCOA1, THBS1, MX2, BBX, LAG3, DISP1, CIITA, GPC3, PDE4B, LACC1, FJX1, RSBN1L, FXYD6-FXYD2, TRAF1, ITGB8, ZBP1, TECPR1, MRGPRX3, MEFV, IDO1, ZNF333, CPNE8, PLCG1, SEMA3A, MAP2K3, ALDH1A2, PIP5K1C, SLC25A28, GREM1, PARP12, MVK, MFSD2A, TICAM1, LY6E, ZNG1B, DRAM1, MLLT6, NECTIN4, FEZ1, IL1RN, BMAL2, TNFSF12, FLI1, PSTPIP2, SLC7A5, ACOD1, CCL1, CKAP4, KDM2A, VEGFA, TMEM273, PNPT1, KCTD7, OTULINL, EVI2B, NUPR1, PI4K2B, N4BP1, SSH3, SOX13, PML, OTUB2, AGPAT3, STX10, WASHC5, FFAR2, NRP2, S100A3, GPAM, NKX3-1, PTPN2, GPR180, HS3ST3B1, RBCK1, PLK1, EGLN3, IBSP, DTX3L, B4GALT5, CD200R1, NBN, STOM, ARID5B, PIM3, MCL1, TCHH, CCL23, TMEM37, EXOSC9, PRDM8, G0S2, NCAPH, KLHL22, SOCS2, PAX3, SMAP2, BRCA2, C1orf21, TRANK1, OXTR, MCOLN2, BRD3, IL1R1, B4GALT1, HILPDA, GJB2, HCK, TRIM65, GCA, UBALD2, MRPL32, ATP13A3, TRMT2A, RHCG, NFIA, KLHL13, BCL3, CXCL11, NCKAP5L, CXCL2, IFNL1, WT1, MCMBP, SHFL, LPAR6, RUBCN, PSMA6, PRELID3A, IL6, DTWD2, LAP3, IL36G, RABGAP1L, RNF144A, RUNX1, UBXN2A, TNFRSF4, CD38, EDN1, NTN1, ZDHHC9, SERPING1, ARHGEF11, ADAMDEC1, GMPR, POLR1F, FYN, RNF168, ZNF277, TSPAN33, ATP6V0A1, STAP1, SLAMF7, RTCB, TNF, ZNF107, CNP, MTHFD2, CALM1, FEM1C, MSANTD3-TMEFF1, PLEKHA7, YBX3, MYCL, ABHD6, TARBP2, BCAR1, ZNFX1, CEMP1, SERPINB7, TOP1, SORBS3, CXCR2, HCAR2, RBM34, ANKMY1, SATB1, PPARGC1B, RIN3, TRIM38, FLT1, MUC1, ABHD10, PLAU, MBD2, SH2D2A, FNDC3A, TMEM140, NR4A3, SFT2D2, CCL4L2, KIAA1958, ZHX2, PPARG, OTUD1, C3orf52, FASLG, LRRC3, TFEC, SH2D3A, IL4I1, KIF20A, RAB33A, LSS, CD55, APOL2, CGREF1, TIMP1, PDE4DIP, SESTD1, BRAT1, CXCR5, CCSER2, IFNG, ATF7IP2, ADAP2, GPR31, RIPOR3, STRIP2, PTPRE, MT1E, NBPF1, MCM2, CDYL2, RASGRP1, TENT5A, PRDM1, NIPAL4, RPA1, ORAI3, PNP, ARHGEF40, FGD5, SLC19A1, SYNPO2, SMIM3, BAZ2A, EXOC3L1, MIER1, PTPRA, IL19, LRRC32, GPBP1, EIF1B, C21orf91, SELPLG, CCL20, SLC24A4, RBM43, PSMB9, CASS4, CLIC4, IL10, PI3, RCAN1, ACVR1B, RNF144B, IFNB1, CD300E, GRHL1, PTCHD4, GPRIN3, RBMS2, STEAP4, NCOA7, FERMT2, CH25H, MAML2, GJA3, BMPR2, H3-3B, SPAG1, ADORA3, USP18, IFIT3, SPRY2, DHX58, NECTIN3, MYLK2, EZH2, CHST13, CLCF1, TK2, PARP9, MARCHF9, FBXO6, PARP15, BOC, ZFPM2, HESX1, PARP10, HAPLN3, HLX, PRAM1, SAMSN1, OAS1, LRFN5, PTPN1, FOXRED2, CCRL2, ANKIB1, ATXN7, PGM5, CEBPA, ORMDL3, HLA-F, BAG1, ANGPTL6, ABI3, TMPRSS13, NOD2, RIMS3, TENT4B, CCL15, RCCD1, WBP4, MACF1, HLTF, ADAMTS5, COL1A1, RAP2C, SYNE2, GOLGA4, DOT1L, ZFP36, PDE4D, ARHGAP22, ACSS1, CA12, ZBTB14, TTC39B, ANXA1, APOL1, MYO10, LATS2, USP42, GBP4, MASTL, CGAS, FKBP1B, XIRP1, IFI35, IFITM1, HIF1A, TNFSF10, GABBR1, MAP3K5, CCDC9B, PREPL, PPP3CC, PIK3CA, BNIP3, CRIM1, BLTP1, IGF2BP3, GUCY1A1, AKT3, NAA40, TNIP3, PLCB4, NFIL3, ANTXR2, LPAR5, MMP19, BRWD3, STIMATE, PTP4A3, SERPINB10, ATF3, GCH1, OSMR, CCNL1, SPINT1, MYOF, LRP12, MT1X, PLAUR, EDEM1, PLAC8, IL27, TLK2, TEX30, CDKN2B, RASSF8, ELK4, CCDC71L, GBP2, TNFRSF11A, INHBA, TFPI2, TRIM32, ARL13B, PXN, TNFSF15, CIROZ, EFR3B, LITAF, ACSL4, IFIT5, NFKB2, GSDMD, MVB12B, TGFA, HDX, GTPBP1, HES4, CERS6, UBE2H, PTGER4, FRYL, FZD4, TET2, HDAC5, ARMC7, GFPT2, CFAP161, ETV7, NLRC4, HSD11B1, CCNJ, CASP10, NISCH, ADPRS, ANKRD22, CD80, PLA1A, ADA, AGTR1, BAMBI, TMF1, RBM17, WDR6, SDC4, TRPV4, DAB2, GPBAR1, KIAA0513, FAM110A, PSD3, KANK2, RGS18, XPOT, SAMD14, GRAMD4, RXRA, ZBTB42, PLAGL2, PPP2R2A, REL, HELZ2, A4GALT, STRN3, PRPF3, SLC46A1, BLTP3A, ASB13, ALS2CL, LAD1, ARAP2, RAP2B, BCL2, KCTD12, CD28, DEPDC1, SERPINB9, RET, AP2A2, JMJD1C, PAX5, CKAP2, GDF15, SLIT3, PIK3CD, USP25, IL10RA, TRIP10, ISG15, DVL2, ARL8B, BTG3, AK4, RCC1, IGFBP3, LMO2, STOX2, APOBEC3F, RAB12, RNF19A, PTGIR, FAS, BCL2A1, HPS4, SLC29A3, MB21D2, ISG20, RNF125, UAP1L1, GBP5, SAA1, DUSP6, PSRC1, AMIGO2, SOCS1, RRAGC, RND3, PPP1R15B, NARS2, RIN2, TMEM86A, SLC4A10, BDH1, GTF2B, HSPA1B, KCNS3, PHETA1, IRF1, KCNE3, GPR141, USP12, SOWAHD, MKS1, STK17A, CHST2, FLYWCH1, CD40, PARP14, PALM2AKAP2, SERPINE2, FAM177A1, DYRK3, SLC8A3, FXYD6, IL15, PELI3, PGPEP1, NUDCD1, ARHGAP9, CEMIP2, STX11, ETV3, PPP4R2, CYLD, ERFE, CSF2, LYN, RHOH, GPR161, SLC26A9, ATF5, MT1M, FSD1L, SAMD9, INKA2, SVEP1, SLC2A6, CTNNBL1, NHSL3, HVCN1, AFAP1L1, GAS2L3, KDM7A, IRAG2, RBBP6, ADORA2A, TNFRSF1B, TRAFD1, JUP, APOL4, CASP1, PITHD1, LRRC25, ASPHD2, HIVEP2, SEPTIN4, IL32, JAK3, NLRP12, NAMPT, CXCL3, NLRP3, RPP25, LMTK1, SINHCAF, DNAH11, SELENOI, BST2, GALNT3, HEATR3, AMPD2, FAM20A, LIMK2, FOSL1, RASSF2, TMEM171, TSLP, VAV1, CCL3, RAB11FIP1, NFKBIZ, CCL5, ETV3L, GAPT, MNDA, RGS14, ADAMTS4, EREG, MMEL1, PLA2G4A, AQP9, THAP2, CXCL10, DAPP1, REEP4, ARL5B, TMEM63B, JAK2, NEU4, NOD1, NUP85, FAM241A, UHRF1, TAP2, MEF2C, SARM1, EPB41L1, ADGRE2, ARNT2, PTPN12, TWF2, MXD1, SLCO4A1, ARHGAP21, RAB24, IRF9, TRIM22, NACAD, BAALC, GRB10, PMAIP1, LILRA5, ZC3H12A, LYRM1, GSDMC, KCNJ5, EIF2AK2, IER2, WDR77, KCTD14, ANAPC7, STARD5, TM4SF1, ITIH4, KCNN4, ITGA1, JADE2, SYK, MFN1, PANX1, ACOT9, AMOTL2, EHMT2, CSRP2, ATG4C, DDIT4, SMCHD1, SUMO4, CARD16, ADPRM, ARID5A, HERC5, PRR5L, FOSL2, KYNU, FMR1, TCF19, EPOR, SQLE, SLFN5, SLK, GPR35, MMP1, OSBPL7, MYO7A, PLSCR1, SLC39A8, BATF2, SEMA4B, SOCS3, SAR1A, NR4A2, IL6ST, ADIRF, TRIM21, STEAP1B, CCR7, CSF3, NEURL3, DSP, GLS, FES, SLC16A5, ADGRE1, AFF1, RGS2, ADAM19, DEF6, RGS19, MYZAP, OSM, CHN2, AURKA, PPM1M, FAM78A, TIAM2, TTLL4, ABHD8, PSMA4, NUB1, APOBEC3A, CREM, RSAD1, DDX52, NREP, RASL11A, SLCO5A1, THAP8, OGFRL1, MPZL1, FUT4, PDK4, IRAK1BP1, SBNO2, CFAP58, CBX6, LAMP3, SEC24A, NDUFC1, ZBTB43, MAPKAPK2, HAS1, TPD52L2, SPSB1, DEXI, FFAR4, CCL3L1, LAMP5, GBP1, ARID4B, TTC39A, C16orf54, MAP1LC3A, SERTAD1, PCDH9, ITGAV, PFKFB2, TEAD4, CIRSR, TEF, IFI27, YPEL3, PMP22, MOB3B, MBOAT1, STAT1, ZNF589, POLD1, SPECC1, IL15RA, RACGAP1, JAG1, NOCT, PIM2, RLIM, COXFA4L3, MCTP2, HCAR3, CKB, DHCR7, DUSP5, SSB, NIBAN1, ITPRIPL2, KHK, GJA4, LILRB2, UBE2Z, PNRC1, GRAMD1A, FFAR3, CALHM6, ZNF200, FPR2, SPHK2, NCAPD2, RELB, IRAK2, TEX2, NT5DC3, IFIT2, CPEB2, UBA7, CASP3, TCF4, KIAA0040, ANXA2R, DENND5A, MX1, HS3ST2, CYP27B1, ACOT11, SLC37A3, IL31RA, DDIT4L, SLC16A10, SGK1, ANKRD33B, ICAM1, SOD2, CARD9, CLEC4D, SH2D4A, MAMLD1, VIM, ITPKC, SNX30, ADGRG3, IFIT1, SRGN, OASL, CAMK2G, NXF1, EPB41L5, GREB1, SLC7A8, KRABD3, RCBTB2, RAB3D, ST6GALNAC4, NRIP1, THNSL1, CXCL13, EPOP, TLE3, JADE1, ANGEL1, TFEB, DNAJB4, PKIG, CFB, SP140L, PDGFRL, ANLN, TBC1D10C, CDCA7L, MTURN, BCL2L11, TRIM56, PTPRJ, OAS2, TANC1, SLC2A8, CCDC50, IER3, ARL11, CEBPE, RAB39A, TBC1D4, KCNA3, TLR8, DEPTOR, FSTL1, GDPD1, SELENOO, SMARCA1, CHRNB1, NT5C3A, ZBTB32, TMEM106A, SQOR, TRIM25, ANPEP, RTL10, DENND2B, MMD, NT5E, SPTLC2, PLAAT4, IFI6, TNFRSF9, WDR86, IL1RAP, PSMA2, WWP1, SPHK1, BLVRA, AFF4, PELI1, LRG1, PFKFB3, SLC38A5, PDGFA, FCAMR, KCNAB2, DLGAP5, PRSS23, STAT2, PLEKHO1, TXN, MMP10, CDC42EP2, PABIR3, CD180, DGKZ, PHACTR2, TRIB3, VEPH1, RITA1, SYTL4, PPP2CB, IRF4, RND1, FAM124A, CYP2S1, RTN4R, TDRD7, ABCA1, DSE, FOXO3, CD300A, PHF11, TGFB2, TRAF3IP2, CCL4, SMARCA5, IRF7, CD70, TCHP, SERPINB2, GPR132, GGT5, DICER1, PLA2G15, DESI1, ZC3HAV1, ABHD17C, IL12A, HEG1, RNF213, BIRC3, SIPA1L1, TLE4, ADM, SPATA13, CORO2A, RIPOR1, YRDC, CCL19, SP100, CLEC4E, PPTC7, CEP85, SLC2A1, CHST12, DNAJA1, RTP4, NEMP1, CSRP1, TMTC1, UPB1, TIPARP, RIPK2, PER3, RBMS1, SLC31A2, MCM6, RHOBTB1, TANK, RXFP1, UBTD2, CREBRF
Column: mmc1.xlsx-Table_S3_DE_genes-LPS
Caption: Supplemental Tables S1–S9

Genes (1186): GPR183, FSIP1, FLI1, TBK1, BTG2, CD180, GBP2, CD200R1, NAMPT, SLC44A1, CAMK2G, PSTPIP2, BASP1, FUT8, AKIP1, KHK, CEBPA, MYO7A, CXCL6, AQP9, LAMP1, LRRC32, PLEK2, LIF, AAMDC, EFR3B, CHI3L2, ARMC7, DCAKD, RNF166, KMO, DSE, SERPINF1, SLC29A3, PIGA, NUDT4, PALM2AKAP2, SLC7A5, EPB41L1, KCNJ2, ATP5ME, CDKN2B, ADA, SLC16A5, RAB39A, HSPB1, OSM, TNFSF8, LPAR5, PDK2, NCK2, CHLSN, A4GALT, RSAD2, RC3H1, SRC, C16orf54, TRPA1, IL1RN, PIK3CA, PIK3AP1, ORMDL3, LILRB1, ELMO1, LILRA5, CEBPE, CLDND1, ITGB8, SOCS3, TFEB, MYO10, RCN1, IDO1, TNF, EYA3, POC1B-GALNT4, EREG, MMP19, SLC2A1, CSK, TNFRSF1B, RAD51AP1, CEMP1, TM9SF3, RFTN1, GPR34, DUSP5, CKLF-CMTM1, TTC7A, PTGER2, BZW1, NT5E, SORBS3, VASP, GJB2, CKLF, CFLAR, OGFRL1, BAZ1A, GK, ACOT11, PXYLP1, NEDD4L, VANGL1, SLC35G2, ETS1, SLC26A11, LILRA1, CYTIP, HVCN1, NFKB1, ACOT2, SNX30, BAIAP2, PIM3, UBAC1, CARD9, EDN1, CXCL3, NUS1, PNPLA8, JUNB, RAB3D, APPL2, C1orf21, FRMD6, SLC68A1, ZNF697, NFIA, GADD45B, PANX1, SH3TC1, MCL1, IL27, IFIH1, COCH, ARPIN, NUPR1, C9orf72, KCNJ5, POP5, ARRDC3, RNF24, CCL8, POLD1, NFKBIA, EPOP, PLCL1, SESTD1, PEX11G, ADM, MT2A, TRIM32, SLC16A7, NETO2, LIMK2, ICAM1, IL19, GSAP, CORO1A, PHACTR2, WNT5A, PXMP4, MUCL1, TIFA, ACSL1, TNFRSF4, RUBCNL, SERPINB1, CCL3L1, PUM3, FKBP5, PTP4A3, SUFU, C1orf162, PLAUR, IPMK, ZBTB4, P2RY11, SATB1, PICALM, RCOR1, FAM124A, CLEC4A, INHBA, PDE4D, USF2, DAPP1, REL, LAGE3, RLIM, CFB, LYN, TFDP1, SERPINB7, CARD14, CCL15, PLSCR1, CALHM2, DNAJB5, TCHH, ZFYVE16, TGFBR2, SDC2, BLOC1S4, EPOR, EGR3, MCOLN2, UGCG, RIPOR1, BTN2A2, ATP2B1, ASAP1, MTF1, ZMAT5, TMIGD3, BNIP3, GPR141, GALM, LEMD2, CBR1, ERO1A, N4BP2L1, COQ10B, CLCF1, FLT1, CD300A, CDK14, LPGAT1, SARM1, TNFRSF11B, SMOX, HCAR3, NFAT5, ITGA1, CD226, UBE2Z, TCTN1, CARD11, CHCHD6, GIMAP1, PLEK, PIN4, GPRC5A, SLC36A4, TNFSF18, PPARGC1B, B4GAT1, TMC6, SERPINB10, CRYBG3, FCHO1, BIRC3, TRIM36, SDC4, TMEM37, CIROZ, MAP3K5, ASRGL1, PLK3, PRDM1, PPBP, NECTIN2, NIPSNAP1, MMP10, EAF1, CEMIP, PLAT, DBNDD2, ITPRIP, EBI3, PURB, CCL1, CYLD, JAG1, SERPINB2, HIPK2, PPTC7, DAB1, CLEC5A, CHRM3, ZC3H12C, STAT4, SKIL, RIN3, IL1RAP, TRIM58, PTEN, GRAMD1A, C12orf76, RLF, HMBS, EHD1, DDX21, LYRM1, LRATD2, RNF19B, DDX60L, IL1A, DOP1B, SOX13, ZNF277, ECE1, VSIG10L, LYRM4, INSIG1, HEY1, CMPK2, SLC11A2, EEIG2, TNFAIP3, ETV3L, IBSP, PCYT2, TMC8, TNIP1, DUSP23, TM4SF1, GOLGA4, HDAC5, CEMIP2, FOSL1, DGAT2, ZFAND3, PLEKHM3, ZC3H12A, RCAN1, ZNF618, IL24, PFKFB3, CCL24, ZMYND15, PTGIR, SH3PXD2B, RASGRP4, SIGLEC15, DISC1, KIAA0513, NR4A1, PSTPIP1, PLK2, RAP2C, MPPE1, MTSS1, PSMA6, ARL13B, PDK1, NR4A2, BCL2A1, HNRNPC, CCL4L2, SLAMF1, HBEGF, FAM241A, CCL20, EGLN1, BMAL2, PHETA1, TXN, NLRP12, DNAJB9, ADISSP, GRAMD4, PCNX1, G0S2, GEM, CRIM1, TRIB1, MAP2K3, ZUP1, SERPINE1, CEBPB, NRP2, TMEM63B, APOL3, SBNO2, BAMBI, CDK5, BHLHE40, MARCHF1, AGFG1, RBM17, CYRIA, TSKU, LST1, ATF3, NOXA1, EPS8, OPRL1, CA12, THEM6, NAB1, RELB, RAB8B, DOT1L, PPP4R2, FSD1L, FPR1, EIF4EBP1, SEMA3C, MMD, MYO1G, TGM2, HCK, TSPAN15, IL6, BCL3, CERS6, KLHDC8B, FBXW7, CD38, MYZAP, NDUFB1, CYP27B1, USP53, NDUFB2, CEP131, PDE8A, F3, PCED1B, GBP1, UBTD2, ZFYVE19, PTPN12, VCAN, CHML, PHLDA1, RIGI, SPATC1L, MCEE, CELF6, SAMSN1, EEPD1, SH3PXD2A, HMOX1, SEMA3A, PID1, HES6, PGPEP1, HAS1, CKB, ZMYM3, MBOAT1, CASP4, FEZ1, AP2A2, KBTBD8, SOCS2, SPECC1, TMEM26, STK17A, SPATA12, MGME1, OXTR, IL2RA, TNIK, ALCAM, PTPN1, DCUN1D3, GGA2, ADORA2A, PPP1R3B, LONRF1, ST3GAL2, LAMP3, PPP1R15A, IL6ST, MMP1, TLE1, USP12, TLNRD1, PIM1, FCHSD2, SLC2A6, RASGRP3, PDCD1LG2, STX11, PLD1, OTOA, MTUS1, PRR16, TOR3A, SLC29A1, NR4A3, MED13, AKT3, CRISPLD1, LILRB2, IL36RN, NIN, MAMLD1, SLC37A2, UQCC5, CSRP1, KCNA3, OLR1, OSGIN2, RSRC2, EGLN3, VNN1, TMF1, LAMB3, PTGS2, ABCA1, PRKCH, ADGRE1, EPB41L3, GNA15, ARL8B, SAMD14, SLC7A11, ENC1, YBX3, LITAF, SLC35F6, OSGEPL1, ASB13, FAM219A, NFKB2, EIF2AK3, AMPD3, ANGPTL4, MIMS1, IL23A, ZNRF2, EBF1, SLC2A8, ATP5MC1, PTGER4, ALK, MLLT6, KDM4B, CSF3, PLCD1, C1QTNF1, COX14, LY96, PDGFA, VNN2, HIVEP1, SERPINF2, RNMT, SIK3, IL1B, SLC46A1, VAV1, MAP3K20, TNFRSF9, CSRP2, IL15, TP53INP2, MAP4K5, TNC, ACOD1, COXFA4L3, ELOVL7, TSC22D1, SLC41A2, MRPL55, PHLDA3, SAV1, TNFRSF18, TGFA, MICALL1, TNFAIP2, BLNK, MMP14, EDEM1, DNTTIP2, MIER1, CRIP1, NDUFA3, OXSR1, ELK1, LAMTOR4, NKX3-1, ABHD10, PIK3IP1, SLC19A1, EIF1B, ANKLE2, HSD11B1, ADAMTS14, PNRC1, ASCC3, TBC1D24, SLC23A2, IL15RA, PPP1R15B, PM20D2, SINHCAF, THBD, PLEKHO1, SLC43A2, SLC27A1, RAP2B, GPAT4, RIMS3, RITA1, MSANTD3, UAP1, CD274, TNFAIP6, ATP11B, DMXL2, FSTL3, BATF, STOX2, SLC46A2, DDIT4L, LPCAT1, WTAP, BAALC, DICER1, IFI27L2, PLOD2, LYPLAL1, HLX, LMTK1, FPR2, MSANTD3-TMEFF1, NDRG1, CSF2, EYA2, SLC36A1, CXCL1, TSC22D3, PTX3, XIRP1, ACSL5, CSRNP1, EFNA5, TSLP, ALDH1A2, NCF4, HHEX, ZFP36L2, FAM78A, LDLRAD3, RGS1, TMEM45A, SNX21, PPP3CC, LSS, GNPDA1, IL36G, CDC42EP2, APOBEC3A, B4GALT1, CYP7B1, BACH1, VEPH1, CCDC85B, MEF2C, CHST2, GK5, KLF9, TRERF1, NLRP3, ENTPD7, GNB1L, RHOH, TFRC, DDAH2, SGPP1, POU2F2, FRMD4A, MRPL34, DUSP1, PPIF, BIRC2, DEXI, GPR155, MAPKAPK2, NDUFA1, CD300E, TNIP2, CASP10, NOCT, WARS1, SH2D3C, ADGRE3, DDX3Y, CD40, GBP3, MBP, IL7, ITPR3, GREB1, OSBPL7, PDE4DIP, ARRDC4, KYNU, IL12B, RPS6KA4, SAMD8, EPHB6, RNF144B, NOP58, CCR7, AREG, MFSD2A, TIMP1, CCNA1, NAA38, GPR132, DRAM1, SPAG9, SGPP2, PLA2G4A, TEF, WDR91, JPH4, HIPK3, HCAR2, DOK2, ZNF232, TRIP10, CXCR2, FES, PMAIP1, TMEM86A, RIOX1, ANPEP, PKIG, HHLA2, MSC, RGS12, ARID5B, SVIL, CORO2A, RCBTB2, GSPT1, PDE4B, ADORA3, CFAP161, ACVR1B, NIBAN2, AVPI1, PRELID3A, UPB1, MREG, SLAMF7, RGS19, IFT27, DHDH, LAD1, NFE2L3, SNX2, NICN1, SLC48A1, RND3, SMYD3, KLRG1, ZNF589, IFRD1, OTUD4, TBC1D9, MLPH, ST3GAL1, GAL3ST4, ACSL4, SOCS1, ERCC2, EML4, ACSS1, CYB5R5, SNX9, TAB3, CABP7, RTL10, SMIM29, EHMT2, TLR1, ETS2, CASP1, PRR5L, PPP4R3A, FILIP1L, TRAF3IP2, VDR, BTN3A1, TRIM34, DUSP2, HILPDA, TEX2, HSPA13, DISP1, RABGEF1, RASSF5, RAB3IL1, ANKRD22, SLC46A3, SRXN1, ATG4C, PAXBP1, TNFRSF10D, PIK3CD, DPM3, TNFSF12, PVR, SLC4A10, ICAM2, DHRS3, AMDHD2, SERPINB4, BHLHE41, GIMAP6, MVK, DEF6, CD80, LRP12, UXS1, PDPN, MET, MYLK2, GFPT2, GPBP1, DEPTOR, LSR, ITSN1, RTN4R, CAMKK1, GCH1, SCARF1, RHCG, CHSY1, ADAM19, YRDC, FOSL2, HIVEP2, MTMR9, STEAP4, TECPR1, BCL2L11, UBE2H, MPZL1, IL7R, KCTD3, OPN3, NBPF9, SSH3, NFE2L2, MYO1B, SOD2, SLC35F5, ZHX2, NAA40, OTULINL, TESK2, SLC39A8, CEP135, SNX29, MIDEAS, NFKBIZ, JAK3, NDP, TRAF1, MAP3K8, CCL5, CD48, CGREF1, CLEC6A, TCAF2, CHST15, CMTM6, P4HA1, TMEM266, SOWAHD, WDR81, RASA2, FNDC3B, CEP170, PDSS1, KANK1, C1R, BCL11A, SLC1A2, OMA1, PYCARD, SLIT3, PRAM1, SLCO4A1, CASP5, CIITA, TLR5, CLEC4E, TBC1D30, RNF145, PNPLA1, CDYL2, NFAM1, SLC2A3, HS3ST2, N4BP1, STX10, PTPN2, SSTR2, CLIC4, CLEC4D, MGAM, AGTR1, DNAH11, NREP, DNAAF1, FOXO3, VEGFA, SAMTOR, SCHIP1, HAPLN3, ZBTB10, GCNT4, STOM, CISH, RGS2, DUSP6, TANK, MRO, RUNX1, ENTR1, FOXRED2, SLC7A1, ERBIN, ADGRE2, RNPEPL1, SUSD6, ABL2, SEMA4D, SERPINE2, IFIT1, MKS1, MPHOSPH6, GPBAR1, UQCC2, SUOX, ARRDC1, TLR8, GALNT4, IRAK2, RPGR, TBC1D10C, STRN3, RBAK, MB21D2, TFCP2L1, INSIG2, PDLIM4, IRAK3, CFAP46, TBC1D2, RHOF, DENND5A, SASH3, PITHD1, CXCL5, OTUD1, OCSTAMP, ARFGAP3, PDE6B, NUDT7, GPR84, CXCL8, VLDLR, DYRK3, TIFAB, MXD1, LSM7, TNIP3, ATP13A3, ST3GAL5, TFEC, ZNF654, CDKN1A, TET2, TTC39B, RAPGEF2, CREM, FFAR4, ADRA2B, CHST13, MMP12, TMEM248, RGS3, RGCC, HIF1A, C5orf58, XRN1, PHLDA2, SLCO3A1, FABP5, CLEC12A, RIPK2, POLR1F, B3GNT8, ID2, CD69, GRAMD2B, SPP1, SORBS1, FAM151A, RAP1B, PTPRJ, RND1, ETV3, PACS2, RPP25, SH3BP5, TK2, MPO, KCNN4, ABTB2, ALS2CL, PIM2, SMARCA1, FERMT2, TOP1, OSBPL8, SNX24, SNX10, RASGRP1, RGS16, NHSL2, SRGN, AHR, MRPS34, H4C3, ARL5B, CCHCR1, EOGT, SEMA4B, RCSD1, KLHL13, TTLL1, SLCO2B1, CCDC9B, DGKZ, HAMP, KDM6B, PTPRE, FLYWCH1, TNFSF15, DNAJB4, ZSWIM7, SELPLG, ESF1, VRK2, RHOBTB1, SESN3, SLC16A10, SLC6A12, TPST2, GCNT1, ZNF292, STK26, REEP4, UGP2, MFNG, SLC25A37, GTPBP4, CRHBP, MCTP2, CEACAM19, CD52, CD28, TNFAIP8, SELENOI, PNP, MCTP1, FCAR, CPD, ZNF362, GALT, PLA2G15, MAFF, VSIR, PPARD, IQCJ-SCHIP1, AFAP1L1, FLVCR2, SERPINB9, MMP3, SLC25A33, RNF125, SRSF12, KCNK13, SOWAHC, GCLM, TREM2, SLC7A8, TLCD3A, CD44, TMEM80, ZNF333, STEAP1, TMEM217, OTUB2, GBP5, IVNS1ABP, RARA, OLFML2B, SPINT1, B4GALT5, TRIM6-TRIM34, MAPK8, AK4, RAB42, MTHFD2, NIBAN1, INPP5D, PPARG, ABCC5, PER3, ARHGEF40, PKD2L1, THBS1, DOCK4, CCL4, ITGA3, PLAGL2, HS3ST3B1, CXCL2, TJP2, TLR2, AGO2, HK2, KDM7A, ABCC1, NCKAP5L, ABI3, SEC24A, SLC40A1, PSD3, FAM53B, LRRC47, UBE2D1, PALD1, CCL3, CD83, DDIT4, ADAP2, HLTF, BTG1, SIPA1L1, GREM1, NBN, BTG3, ZNF267, KCNAB2, NISCH, ROGDI, ABHD8, PLCB2, IER3, DUSP4, UQCR10, MTURN, PPA1, VSIG10, EXTL2, FCAMR, RYBP, PPAN-P2RY11, SHMT1, DTX2, AP1S3, PHYHIP, MAP1LC3A, TMEFF1, IL10RA, MERTK, SLC39A14, KIAA0930, LHFPL6, NABP1, HOOK2, MOB3B, DGLUCY, TMEM144, ARHGAP31, RGS14, HAGHL, MARCHF3, ISG20, CD55, C17orf58, DHRS9
Column: mmc1.xlsx-Table_S3_DE_genes-PAM3CSK4
Caption: Supplemental Tables S1–S9

Paper: PMC8191339 (part 1 of 3)
